Gene lists read by software from the paper's tables and supplementary files (Rummagene). Names were converted to human gene symbols, whatever the organism studied; row order is not kept.

Genes (52): ABCC3, APOBEC3D, APOBEC3F, ARSJ, C6orf141, CARD16, CHI3L1, CLCF1, COL8A1, CSTA, DDIT4L, DMRTA2, DPP4, DYNLT5, ETV7, EVC2, FAM86B2, FBXO39, FCGR2B, FCGR2C, FMOD, GALNT5, GPX8, HFE, HS3ST3B1, IL7, KCTD14, KDELR3, KRT7, LCTL, LIF, LTF, MAPK13, MOXD1, NNMT, PDLIM4, POSTN, PTPN22, PTX3, SAA1, SAA2, SGMS2, SH2D2A, SOCS1, STAC, STEAP1, TCEA3, THBS1, TMEM71, TMT1B, TNFRSF11B, TRIM6
Column: mmc2.docx-0-SYMBOL

Paper: PMC13571239
